Paper: PMC9714250
Source: Rummagene, which extracts columns of genes from supplementary tables. Genes are given as human symbols even where the study used another organism, and not in the table's order.

Column: 41065_2022_Article_256.nxml--Targets
Caption: To further verify the accuracy of the core targets (MAPK**1**)  The docking information of 10 targets with CynarineMAPK1TP53AKT1MYCGRB2RELAGSK3BEGFRIKBKGCTNNB1
Genes (10): AKT1, CTNNB1, EGFR, GRB2, GSK3B, IKBKG, MAPK1, MYC, RELA, TP53
